Paper: PMC8001235
Gene lists read by software from the paper's tables and supplementary files (Rummagene). Names were converted to human gene symbols, whatever the organism studied; row order is not kept.

Column: cells-10-00576.nxml--Gene
Caption: of CpG methylation genes in the modulation of the gene expression of gliomas. In **Table A8**  Correlation among 338 CpG probes with gene expression of paired sample that present a high correlation value and significant p valueNID1LAMA2ADAMTS5COL18A1GPC6AFF3, AC092667.2FBLN5COL18A1, COL18A1-AS1SUMF1, LRRN1FAT1LAPTM5MYO1FADAMTS2SLC7A7PRELPMIR572VCAN-AS1, VCANC3AR1ALDH3A1CCNG2CTC-301O7.4, CD37HLA-DOAEMILIN2ELNSP100MMRN2, SNCGCD44COL6A3MYCLSERPINF1C1orf111TMEM37PRKCEHLA-DPA1, HLA-DPB1COL18A1, LL21NC02-21A1.1CD28
Genes (450): ABCG1 ACADS ACSF2 ACSM5 ADAM22 ADAMTS14 ADAP2 ADHFE1 AIF1 AKAP1 AKAP8 ALDH7A1 ALOX5 AMN ANKK1 ANKRD7 AP2S1 APBA1 APOBEC3C APOBEC3F AREG ARHGAP30 ARPC1B ARSI ASGR2 ATF7IP ATP1A4 ATP6V0D2 ATP8A1 B3GNT2 B4GALT1 BCL2L10 BRIP1 BRME1 C1S C2CD4D C6orf132 CABCOCO1 CACNA2D4 CAPN8 CASC3 CASP8 CCDC163 CCL22 CCL5 CCR1 CCR4 CCR5 CD14 CD163 CD1D CD244 CD276 CD33 CD46 CD59 CD63 CD68 CD74 CD96 CDC25A CDC34 CDCA5 CDK6 CDKN1B CEP72 CHEK1 CIMIP2A CKAP4 CLDN23 CLEC10A CLEC4F CLVS2 CMBL CMKLR1 CMTM3 CMTM7 CNOT3 COL4A3 CREBZF CRELD2 CRHR2 CRISPLD2 CRNKL1 CRPPA CSF1R CSRP1 CST3 CTLA4 CTSB CTSZ CYP1B1 CYTH4 DAAM2 DBH DCAF8 DCST1 DEFB125 DEFB126 DENND1C DLEU7 DNM3 DOCK5 DPEP2 DPEP3 DSE DUOXA1 DUSP4 DUSP6 DYNC2I2 DYNLT3 E2F2 ECM1 EEF1AKMT1 EFEMP2 EFHD1 EHD4 ELAPOR2 ELOVL3 EMB EMILIN2 EMP1 EMP3 ERMN ETV5 EVC2 EVI2A EZH1 EZH2 F13A1 FAH FAHD2B FAM124A FAM181B FANCC FANCI FBLIM1 FBXO17 FBXW12 FGD2 FGD3 FGF6 FGFR1 FGFR2 FLT3 FMN1 FMNL1 FRMPD2 GAB1 GALNS GCOM1 GIMAP4 GIMAP5 GIMAP6 GIMAP7 GIMAP8 GIPC2 GLIS3 GOLGA4 GPC2 GPC6 GPR132 GPR65 GPS1 GPSM2 GRB2 GRK3 GRN GRP GRWD1 GUCY2D GZMA H4C1 HAVCR2 HDHD3 HEBP1 HES5 HGFAC HHEX HPN HPS1 HRH2 HSD17B7 HSP90B1 HSPA5 HSPBP1 IFNGR2 IGF1 IGFBP2 IGFBP6 IKBIP IL10 IL10RA IL15RA IL16 IL22 IL22RA1 IL4R INCENP IRAG1 IRAK3 ISG20L2 ITCH ITGA4 ITGB1 ITGB2 ITPRIP ITPRIPL1 JAML KCNK6 KDELR1 KHNYN KIF15 KIF18B KIF22 KIF2C KLHDC7B KLHL32 KRTAP5-9 KRTAP6-3 LAIR1 LCORL LEKR1 LEPROT LGALS1 LGALS8 LGALS9C LHFPL2 LHPP LILRB2 LMNB1 LRRIQ4 LTBP2 LYVE1 MAN1A1 MAP1LC3A MAP2 MAP3K8 MAPK13 MAPKAPK2 MAPT MCM2 MCTP2 MED24 MEN1 MFSD1 MKRN3 MKS1 MLKL MMACHC MMP1 MNDA MPP1 MRC1 MRC2 MSI1 MSN MYD88 MYOZ2 N4BP2 NCAPD3 NCAPH NCF4 NCR3 NDUFB2 NEK6 NKAIN2 NLRP14 NLRX1 NMNAT3 NR2C2AP NRAP NSD2 NUMB NUSAP1 NXPH2 OAF OIP5 OLFM3 OR10G7 OR56A5 OSBPL9 P2RY6 PACSIN3 PALM2AKAP2 PANK3 PAOX PAPSS2 PAQR8 PARVA PCYT1A PDCD1LG2 PDE6C PDIA6 PIK3IP1 PLAAT5 PLEKHG6 PLK4 POLA2 POLD3 POLD4 POTEA PPIB PPP1R15A PPP1R3C PRKCD PRMT2 PRPH2 PSD2 PSMC3IP PSTPIP2 PTBP1 PTK6 PYDC2 QNG1 RAB11FIP1 RAB34 RAB36 RAB40B RAC3 RAD54L RALGPS1 RASGEF1B RFC5 RFESD RFPL2 RFWD3 RGS19 RGS9 RIMOC1 RIPK1 RIT1 RNF144B RNF149 RPS6KA3 RPS6KA5 RRP12 RTP2 RUNX1 RUNX2 S100A11 S100A13 SAE1 SALL3 SCAMP3 SDC4 SDF2L1 SEC24D SEMA3D SEMA4A SERPINB9 SERPINF2 SFMBT2 SH2D4A SH3BP2 SH3RF2 SH3TC1 SHROOM1 SIGLEC10 SLC1A7 SLC20A1 SLC25A20 SLC25A44 SLC26A9 SLC2A10 SLC2A4 SLC35F3 SLC43A3 SLC46A3 SLC61A1 SLCO1A2 SLCO2B1 SMAGP SMC2 SMG5 SP100 SP4 SPAG9 SPRR1A SPRR2A SPRY4 SSH3 ST3GAL1 STK33 SVOPL TACR1 TAF1L TAFA1 TAGLN2 TCF3 TCHH TESC TGFB1 TGFBI TGFBR2 TGM2 TIGD3 TIMP1 TMEFF2 TMEM52 TMEM86A TMEM87B TMEM97 TMIE TNFRSF10A TNFRSF10D TNFRSF1B TNFSF10 TOP2A TPD52L1 TPX2 TRAF3IP3 TRIM38 TRO TRPM2 TSEN34 TSPO TTC38 TWF2 TWIST2 TXK TYSND1 U2AF2 UBE4A UBP1 UCHL1 VENTX VTCN1 VWDE WDR76 XKR5 XKR8 YPEL2 YWHAZ ZBTB32 ZBTB44 ZDHHC1 ZG16 ZNF134 ZNF292 ZNF416 ZNF45 ZNF473 ZNF510 ZNF620 ZNF683 ZNF71 ZNF761 ZNF787 ZNF90

Column: cells-10-00576.nxml--GENE
Genes (14): BAHCC1 CD44 CLEC7A CTSZ GHSR GPC6 HEG1 MMP14 MPP7 PRELP SERPINF1 SLAMF7 TRAF3IP3 WWTR1

Column: cells-10-00576.nxml--geneCpG
Genes (12): ADAMTS2 ALDH3A1 CCNG2 COL18A1 COL6A3 ELN FAT1 FBLN5 GPC6 HLA-DOA MYO1F PRELP

Column: cells-10-00576.nxml--CpGgene
Genes (27): ADAMTS2 ADAMTS5 ALDH3A1 C3AR1 CCNG2 CD28 CD44 COL18A1 COL6A3 ELN EMILIN2 FAT1 FBLN5 GPC6 HLA-DOA LAMA2 LAPTM5 MYCL MYO1F NID1 PRELP PRKCE SERPINF1 SLC7A7 SP100 SPATA46 TMEM37
